Paper: PMC5762668
Source: Rummagene, which extracts columns of genes from supplementary tables. Genes are given as human symbols even where the study used another organism, and not in the table's order.

Column: 41598_2017_18675_MOESM2_ESM.xlsx-HASMC-TNF-over-HAEC-TNF-FPKM-an-Table_S-2a_SMC-enriched_gene_set_GS1_stimulated_by_TNFa_FC_fold_change
Caption: dataset-2a
Genes (169): KLF5, TRIM25, NHSL2, SH3BP4, TOP1, ADGRL2, ARID3A, IL6, TMEM63B, SMOX, ID2, RND3, RAB30, HHEX, MPHOSPH6, NF2, CEMIP2, CGNL1, NECTIN1, TNFRSF1B, FGD4, CCND3, SLC43A3, MAP3K5, ALDH1A3, ZSWIM6, IFNAR2, CPNE8, BMAL2, BMP2K, ZSWIM4, SASH1, ERCC6, CD40, FYN, ADM, BTBD19, MAFK, SLC37A1, STK38L, KLF10, HEATR3, ASAP2, PIK3R3, OAS1, TRIM47, PDE4B, TNFSF4, AHR, CHST15, FAM117A, SH3PXD2B, OAS2, DOCK4, LYN, GRB14, EIF1B, ST3GAL1, BID, TLE1, HLX, PALM2AKAP2, NFKBIZ, MYO10, ATG4A, DNAJB4, GSAP, MEIS1, CHSY1, TMEM47, NRP2, ARHGEF3, AGFG2, ARHGEF28, SERPINB8, WWTR1, SNRK, MAP4K3, NCEH1, LRIG1, CHST2, TGFBR3, SLC11A2, RASSF3, NAV3, LRRFIP1, CD34, SLC43A2, TRAF3IP2, VPS37B, INHBA, PNRC2, MID1, TUBB2A, MTRES1, FMNL3, CCN2, LAP3, HIF1A, ZCCHC2, SPRYD7, MX1, ENC1, TNS1, C3orf52, SHROOM3, DUSP1, C1GALT1, IER3, AMIGO2, CARD6, FOSL1, PGBD3, FGD6, FAM241A, LSM10, SMAP2, ARHGAP29, MAP2, TM4SF1, CHST7, AMMECR1, MCC, USP53, MAML2, ESM1, SNRNP35, JAK2, PLK3, ATP2B1, JARID2, GPD2, ESF1, LIMCH1, SPRY2, JUN, EPHA4, PXDC1, CITED2, PTGS2, STEAP1, LIMD1, SIRPA, FZD8, MAFF, TMT1A, LHFPL2, OAS3, PLXNA2, PTPN14, TSC22D1, EPSTI1, RAB8B, IL32, GJC1, ASS1, MDFIC, LYPD1, OGFRL1, EVA1A, MAMLD1, TLR4, NUMB, UXS1, NEDD9, HECW2, LRRC8C, AMOTL2, DAB2

Column: 41598_2017_18675_MOESM4_ESM.xlsx-HAEC-TNF-over-HASMC-TNF-FPKM-an-Table_S-3a_EC-enriched_gene_set_GS3_stimulated_by_TNFa_FC_fold_change
Caption: Dataset-3a
Genes (113): CD74, ADM2, TRIB3, TNFRSF21, PIGH, SSH2, IFI30, CLEC2D, SDC4, TGFB2, ADAMTSL1, JADE2, ZNF516, MTMR11, ZFPM2, PDE5A, PRXL2B, ANK3, ANKRD33B, TFAP2A, BCL2L11, OSBPL3, F3, SLC15A3, ACKR3, DISP1, LAMC2, SLC38A2, NEMP1, XPO1, CHST3, MAST4, SIRAL2, DHX58, ZHX2, RPS6KA2, PITPNC1, SLC6A4, PLPP3, SLC31A2, LITAF, CEBPD, DDIT3, XPC, TMEM158, RTL5, LURAP1L, RBM38, ELL2, EGFR, NIBAN1, PCLAF, TNIP2, SNAI1, ETS2, NR2F1, PMAIP1, RHOB, DHRS3, PMP22, AHDC1, SEMA3D, CLDN11, BCL6, BAMBI, BCL3, SAT1, TMEM231, PAPLN, BMF, SRGAP1, ZC3H7B, ATP10D, CHPT1, CPPED1, BZW2, TMX4, DDIT4, SPECC1, CDKN1A, KDM6B, PLAU, KITLG, JAG1, NRG1, LAMB3, ROBO1, CSRP2, ZNF627, TLE3, PNPLA3, SERPINE2, WARS2, APOL6, FSTL3, NCR3LG1, PLPP1, STARD10, PHLDB2, EGR1, ARHGEF40, STC2, E2F7, SOX4, PLEKHG2, SMAD3, SYNGR3, ITGB8, SLC41A2, RPSA, AHRR, NHSL1, NDRG1

Column: 41598_2017_18675_MOESM3_ESM.xlsx-Table-2b-Table_S-2b_SMC-enriched_gene_set_GS2_stimulated_by_IL-1b_FC_fold_change
Caption: dataset-2b
Genes (209): EFHD2, RGS4, LRIG1, SPRY2, MX1, PIM3, TMEM65, NRP2, ARHGAP29, PLA2G4A, ITGB3, RNF152, CGNL1, TIPARP, LAP3, FZD8, GABPB1, BID, AMIGO2, TLNRD1, INHBA, ITPRIP, PFDN6, PALM2AKAP2, FMNL3, USP31, CARD6, CD274, RAB30, ZSWIM6, ABL2, SRGN, TNFRSF1B, DUSP7, SLC43A3, HSPA1A, LYN, ADAM19, RBBP8, CCND3, TP53BP2, FAM20C, LYPD1, JARID2, AMOTL2, BNC1, CD34, FYN, NAV3, CHST15, PIK3R3, LMCD1, USP12, MYO10, PNO1, GTPBP10, TMEM171, MAP4K3, TLR4, FLNC, AHCTF1, B3GNT5, S1PR3, MEIS1, HECW2, AHR, IL32, SIRPA, MGLL, WWTR1, NOP2, SPRY4, ITPKB, IFNAR2, HIF1A, LRRC8C, OBI1, SPRYD7, MAFF, SMIM15, TUBB6, OAS2, FGD4, SMAP2, OAS3, MTRES1, JAK2, FAM117A, FAM174A, ANTXR2, RAB8B, FRMD6, SLC43A2, STK38L, FEM1C, GJC1, PXDC1, TMEM47, FAM107B, MID1, EPHB2, MAP3K5, HBEGF, DAB2, TFPI2, ANKRD1, NCEH1, NECTIN1, MTM1, LIMCH1, MAML2, KIAA1217, ABCE1, TUBB2A, PHLDB1, ZC3HAV1, GOPC, CHSY1, MAP2, ASAP2, C11orf24, ZNF276, PPARD, CCN1, SLC7A1, ARID3A, CD40, DUSP6, TMT1A, ARHGAP31, FOSL1, KLF10, SNRK, NFATC1, LIMD1, BAHCC1, FGF2, TAB3, LRRFIP1, SLC30A1, FAM241A, FOXC2, SERPINB8, NOP16, PDCD5, GRB14, TM4SF1, ENC1, ZCCHC2, BMP2K, LTV1, DENND2B, BMAL2, UAP1, DTNA, NUMB, RAB3B, HLX, SACS, TMEM63B, ARHGEF3, SMOX, PTPN14, PNMA1, SPRED3, RNF144B, UXS1, SPTLC2, IL1RAP, JUN, SH3PXD2B, EVA1A, KLF5, METRNL, SH3BP4, DNAJB4, HMGA2, NFATC2, ELK3, DGKE, SLC7A5, LYAR, NHSL2, CHST2, PRRC2C, VPS37B, DDX21, NOP56, ERCC6, PGM2L1, ARL13B, RBMS1, SLC39A8, RNF168, CAPRIN2, NRP1, AKR1C3, CCND1, ZFHX4, OGFRL1, TET3, SNAPC1, KNOP1, EIF1B, GADD45B, OAS1, TMEM201, ZBTB18, MT1E

Column: 41598_2017_Article_18675.nxml--Number_of_nodes_genes_and_edges_interactions
Caption: genes were included in the GIN. There are 32 nodes and 35 edges in GIN**1**  Hub and bottleneck genes identified based on the statistics of the gene interaction networks (GINs) including the numbers of nodes, edges and betweenness values (BET)Nodes25Gene7MDM2SMAD3RASSF1TRIB3IL1R1BETXPO1CDKN1ABCL6PELI1NDRG1
Genes (13): MAP2, TLE1, JUN, NEDD9, FYN, DAB2, JAK2, LYN, HECW2, KLF5, DUSP1, HIF1A, TRIM25

Column: 41598_2017_Article_18675.nxml--GIN2
Genes (22): ABL2, DAB2, HECW2, LYAR, LYN, MAP2, MAP3K5, HSPA1A, NOP56, KLF5, NFATC2, HIF1A, FYN, WWTR1, JUN, JAK2, NOP2, DDX21, FLNC, AURKB, NFATC1, TP53BP2

Column: 41598_2017_Article_18675.nxml--GIN4
Genes (8): RPSA, NDRG1, XPO1, CEBPD, TRIB3, SMAD3, EGFR, BCL6

Column: 41598_2017_Article_18675.nxml--Unnamed_6
Genes (10): NDRG1, TRIB3, BCL6, SMAD3, PELI1, IL1R1, MDM2, CDKN1A, RASSF1, XPO1

Column: 41598_2017_18675_MOESM5_ESM.xlsx-HAEC-IL-over-HASMC-IL-FPKM-and--Table_S-3b_EC-enriched_gene_set_GS4_IL-1b-stimulated_FC_fold_change
Caption: Dataset-3b
Genes (133): NDRG1, YIPF4, IFI30, CHPT1, DKK1, CLDN11, SPPL2A, TEF, TMEM237, BIN1, SERPINE2, MUC1, JADE2, GJA1, PAPLN, SAT1, F3, CCNG2, TAF4B, LITAF, ZFP36, CDC42EP4, RFX1, ETS2, ROBO1, WARS2, NIBAN1, DAAM1, COXFA4, PMAIP1, BBC3, SEMA3D, SLC6A4, ANKRD33B, NAB1, PDE5A, PTPRK, SLC15A3, JAG1, TFAP2A, MDM2, BZW2, S100A3, PITPNC1, RHOB, CHCHD2, ELL2, FAM171B, KITLG, APOL6, MTMR11, TGFB2, SDC4, KLF4, ZHX2, NRG1, LRRC1, CD164, TNFRSF21, TMBIM4, FBXL15, RGS2, CHAC1, UGCG, ITGB8, BCL9L, PRXL2B, COPS9, ANK3, PAPSS2, ABHD17C, PELI1, KLHL15, SMDT1, DDIT4, ZBTB10, PRRX1, NCOA7, SESN2, XPC, SMAD3, HERPUD1, PLPP1, TTC39C, SLC38A6, ZFPM2, TGFB3, DHX58, CD47, ATP10D, TBC1D2, SCOC, TMEM158, MMP1, CSRP2, RPS27A, ZNF277, IFNE, ARHGAP21, EXTL2, SEMA3C, STC2, DDIT3, NEMP1, IL1R1, ARMCX1, PRR16, SH3RF3, LURAP1L, SAV1, PMP22, RIN2, CDKN1A, TPST1, TRIB3, BCL6, PFKFB3, CGRRF1, BCL2L11, ACTR10, RASSF1, SSH2, RPS6KA2, TMEM231, XPO1, SLC41A2, E2F7, PLEKHG2, GGH, FNBP1, SLC38A2, COX7C, GRB10
